Paper: PMC10907345
Gene lists read by software from the paper's tables and supplementary files (Rummagene). Names were converted to human gene symbols, whatever the organism studied; row order is not kept.

Column: 12276_2024_1168_MOESM1_ESM.pdf-0-Gene
Genes (9): ARG1 ATF3 IL10 CCL7 GAPDH CD86 CCL2 IL6 MRC1

Column: 12276_2024_1168_MOESM1_ESM.pdf-3-Intersect_genes
Genes (33): SLC1A5 DDIT4 OAS1 STK40 SPSB1 JUNB NFKBID TNFSF15 PDZRN3 PLAU LURAP1L NOS2 GDF15 BCL3 GADD45B ZNF223 SLC33A2 PPP1R15A TIMP3 ACKR3 TRIB3 ZC3HAV1 SARS1 ZFP36 MKNK2 SLC3A2 NR4A1 ITPKC CEBPB PIM3 PPP4R4 ATF4 ID3

Column: 12276_2024_1168_MOESM1_ESM.pdf-3-Intersect_genes_1
Genes (32): GPX1 CDC42EP1 VASN LGR4 DNPH1 ATP6V1F MAT2A PGLS RFXANK CBLN3 HOXC11 PLGLB2 NAV3 USE1 RPS29 IER5L ERF RPL18A UBXN1 RNF19B SBSN SOCS3 DAPK3 EIF1 DUSP23 RPLP1 RPS16 JUN PHACTR1 RESF1 LARP6 DIRAS1

Column: 12276_2024_1168_MOESM1_ESM.pdf-3-Intersect_genes_2
Genes (30): ALKBH7 PYGB PNN PHC2 ECI1 GLI3 NOP58 PKN1 NDUFB7 TSR3 VPS51 ECH1 RPL8 TNFRSF1B RPL18 RPS3 LGALS1 RPS2 TTN COL15A1 RBFOX3 RPS14 ECSIT UNC5B NFATC2 BDKRB1 IL6R BCKDHA UBA52 CAPG

Column: 12276_2024_1168_MOESM1_ESM.pdf-3-Intersect_genes_3
Genes (32): MTSS2 WNT5B GNB2 SLC35F6 PXMP2 RPLP0 RPL13A CP MRPL54 RPS11 FBXL14 RPL37A DNHD1 GOLGA6L4 KRT14 S100A6 PRDX5 PNRC1 SNTA1 FTL RPL10 WDR13 DDX46 GALM LENG8 ITPK1 TJP2 GTPBP6 FAU RPL35 CFD RPL3

Column: 12276_2024_1168_MOESM1_ESM.pdf-3-Intersect_genes_4
Genes (30): FLOT1 GGH KMT2E ASH1L HINT1 NME2 MEGF10 RSAD2 AXL RPS20 NPIPB4 EEF1G RSBN1L GPX4 CILK1 RPSA CFI LBR COX7A2 NOP53 SLCO4C1 COX6A1 IMPDH2 NNMT KBTBD6 DMXL2 NKTR ASL RPS13 RPL36

Column: 12276_2024_1168_MOESM1_ESM.pdf-3-Intersect_genes_5
Genes (30): USP24 ZFP36L2 RINT1 COX8A HDAC11 THBD ECHS1 FRS2 SH3BP5L ASPN C3orf38 IER2 C1QTNF5 RPL7A FSD1L POLE4 BLOC1S1 RARS1 ASPSCR1 DDX49 PILRB FZR1 MAZ HERC1 SERPINA10 DGCR6L RPL27 NOD2 EPHX1 AEBP1

Column: 12276_2024_1168_MOESM1_ESM.pdf-4-GRIP2
Genes (22): BHLHE40 HMOX1 NFKBIZ RGS17 PARP14 KRT86 C8orf82 NPM3 TRIM38 LAGE3 DTX3L CXCL3 H1-10 GPR78 KLF10 ID1 STK24 TNFSF10 MYC HTR2A HAS2 BLVRB

Column: 12276_2024_1168_MOESM1_ESM.pdf-4-CHASERR
Genes (20): TIA1 HIPK2 BTG2 MAFG JUND RPS10 EEF2 CMTR2 RPS9 ROMO1 EVA1B PHIP RPS28 RPS5 SNX15 RPS19 CTSS EFNA1 RNH1 TNFRSF12A

Column: 12276_2024_1168_MOESM1_ESM.pdf-4-MMP1
Genes (22): MRPL53 FOSL2 STOML2 HOMER3 RPL13 SEPHS2 RPS15 CAVIN3 MDM2 EIF3C CD274 EIPR1 AGO4 DDI2 PLP2 DENND4C SLC25A6 MRPL34 EEF1D PTGES2 MRPL24 CITED4

Column: 12276_2024_1168_MOESM1_ESM.pdf-4-BSG
Genes (22): FLNC OAZ1 ANGPT1 VAT1 MRPL39 RACK1 RPL28 DCBLD2 HSD17B14 RPS21 ASAP1 DGKH UBR2 MIF WDR83OS TCEAL9 IRF2BPL KRT8 RPLP2 C12orf57 POLR2I ZNF266

Column: 12276_2024_1168_MOESM1_ESM.pdf-4-LINC00665
Genes (20): RAPH1 CORO2B FBL PTMS CHCHD2 SESN3 UXT AIFM3 ARF5 PTGFR ADCY4 PTPN3 GPRC5C FIS1 SSR4 KLHL21 RRP9 SMARCA1 SEMA7A CACNB2

Column: 12276_2024_1168_MOESM1_ESM.pdf-4-SQSTM1
Genes (22): SAE1 MDGA1 PHB2 ESYT1 TP53 SRP54 EMC10 LPAR4 GAPDH MRPL47 PFN1 DDAH2 RPL29 HSP90AA1 CASP9 ARL6IP4 RPS17 MCM7 CRYZ KRT7 ZNF23 ZNF326
